Paper: PMC4889505
Source: Rummagene, which extracts columns of genes from supplementary tables. Genes are given as human symbols even where the study used another organism, and not in the table's order.

Column: v1.xml-Table_9-Subjectsession
Genes (7): RPS13, RPS16, RPS18, RPS19, RPS20, RPS17, RPS15
